Source: Rummagene, which extracts columns of genes from supplementary tables. Genes are given as human symbols even where the study used another organism, and not in the table's order.

Genes (822): TERT, SOD1, RNMT, NEUROD1, ENOPH1, GCLC, NCKAP1L, TAF7, ACOX1, DCP1B, CENPK, NOSIP, PAX6, KAT2B, GABBR1, PLA2G15, FIG4, TJP1, CAT, AKT1, PAIP1, PHF5A, ATP1B1, LAMA2, PDIA5, ZWILCH, MPDZ, PRKCH, VEGFA, RPS6, PGM1, GSTZ1, SEL1L, PGM3, MYC, WFS1, EXOSC8, GOT1, SLC16A7, RAB27A, POLR1C, P4HA2, GCLM, TUBG1, ACTN2, MRPL13, EEF2K, HERC5, CPOX, TLE1, SUMF1, EPHA3, NET1, AMHR2, AP3M1, TPI1, DCTD, SGCB, COL15A1, SLC6A19, RPS4Y1, PIGB, TPM1, NHP2, BMP6, GAD1, MSMO1, MPO, EIF4EBP1, TIPIN, PSAT1, SNRPA, ZMIZ1, ATP6V0E1, TXNDC5, DCK, CHEK2, SFRP2, SNX13, LDLR, RPS10, CYTH1, PRKAA1, DERA, PIGF, GABRA2, TMED2, FHL2, UQCRQ, CDC20, KARS1, CANX, CCNC, NUDT21, GAPDH, AATF, GABARAPL1, GNMT, CES2, NNT, FANCI, IKBKG, CNDP2, RPL13A, LRPAP1, RPL19, G6PD, MDM2, NR5A1, RAD54L, SLK, STXBP1, SMAD4, SMARCA4, SQSTM1, PSMD8, NUP37, GGH, GABRB3, DCTN6, SNRPG, RB1, TFDP1, FBXO11, RAPGEF2, SRM, DHDDS, GTF2E2, RPL32, ALDH3A2, VAMP2, ANK1, EIF4G1, MYH11, MEFV, KCNK4, HPRT1, KIF11, TTK, FZD10, CHMP2B, ABCG1, THBS1, SSR1, CEL, PHGDH, MTA1, RPA1, MTR, MIF, SACM1L, PSMD2, CYBB, NUP133, CCT7, SPCS2, CDC16, B3GNT2, RPL35, RHOA, MAP3K4, RPS27L, ADCY1, CDA, EPS15, ECI1, FAT1, TIMM23B, XPC, OAZ1, GALE, PSMB8, PLOD3, RNASEH2A, HES1, CASK, KIF18A, PLCB3, IGF1R, PSIP1, DOCK2, PRKDC, UGDH, MAP4K4, GRIN1, CERT1, LAMC2, SLC17A6, AMACR, ATP6AP1, ABCC5, PSMA7, KCNK9, NUP85, USO1, PRC1, KLF5, DDX3Y, RPS13, NDUFA13, LMNB1, TAF9, SHC1, SOD3, CCNH, COASY, RFC3, CALR, ARFIP2, PSMD9, HS6ST2, HSD17B10, WARS1, CANT1, TOR1A, DAG1, CHEK1, PDCD6IP, FBL, NCAPH, SRD5A1, AQP1, LSM1, ATP6V1D, ASAH1, RPS25, PCCB, RAE1, VBP1, NDUFA1, GTF2H2, TIMM22, NCAPG, CSNK1E, GNS, LAMA3, EI24, RAD21, TOPBP1, FPGS, CALU, RPN1, FGB, MAPK9, CRTAM, PTEN, PSMB3, SLC15A3, GRM4, DUSP3, NUDT9, LYZ, PDE4C, COPZ1, RAN, SLC22A7, PSENEN, UBE2K, CDK5, NCAPD2, TCF4, PMM2, HDAC6, HNF4A, TRIB3, CDCA8, SSB, LSM6, KIF2C, SLC11A2, DRAP1, ASS1, ZW10, RPA3, TP53, DFFA, COX6C, BTG2, RHEB, NUP107, KLK2, COXFA4, ADCY4, CSNK2A2, TH, ADORA2A, PPP2CA, SNRPD3, DBH, PTPRK, GBF1, IGF1, ENO2, POLR2E, PSMD14, MAD2L1, USP1, RRAGA, ELOVL2, RSL24D1, ACE, HTR1B, RPL4, CDC45, SH3GLB1, HMOX1, MTMR2, LGMN, ALDH9A1, H1-0, LMOD1, LIMS3, ABCA6, PNP, PAK4, XAF1, MBTPS1, TFAP2A, FEN1, RAP1GAP, SRSF2, SLC37A4, SLC27A1, PAFAH1B1, CYC1, RET, RGS2, TIMM9, AKR1B10, ETFB, VPS28, CES1, HS2ST1, PXN, ARPC3, FASN, MND1, PIK3CA, SLC2A6, ETF1, DECR1, RALGDS, ADO, LHCGR, CD4, PRMT5, AP2B1, XRCC1, SOS1, RABGGTB, NDUFV2, AXIN1, NUP93, RPL17, USP6NL, CTNND1, SMARCC1, MAP2K4, EIF3E, NOP56, RPS5, SLC44A4, PIN1, MTHFD1, CDK19, TCERG1, AGXT2, INHBA, TBP, CYP1B1, PCNA, CTSS, SMAP1, NME1-NME2, APP, HSPA4, AP1M2, CA9, PSMD4, WNT7B, LAP3, AHCY, CDT1, KIF23, APEX1, HSPD1, HCAR3, GLB1, EIF4B, PPOX, FURIN, AMDHD2, PCBD1, RPA2, HMGCR, ACLY, TRAF6, ARR3, GEMIN5, PSMB10, TRAM1, TESK1, PPM1D, RPS18, RPS2, GLUL, BLMH, TNNI1, ARHGEF12, SEC11A, NRAS, UQCRFS1, RPS3, VAV3, DEPDC1B, RPL29, OXA1L, MALT1, CLTB, ENG, CCNE2, MED24, HERPUD1, SMARCA5, HOXA10, NCBP2, NTRK1, PANK3, TYMS, PRKAR1A, UBA3, TIMM17B, MBOAT7, SUV39H1, VAPB, SRP72, UBE2L6, NDUFB3, RPIA, EPHX2, CHERP, LPAR2, TMEM126A, PPP2R1A, MCM10, LPIN3, GFUS, PHOSPHO1, KLF6, SLC6A14, LPGAT1, NEK2, SEC23A, HSPB1, FUT4, BANF1, ELAVL1, SLC18A2, CLTC, POLE3, FKBP14, MAFF, TOP2A, PPM1B, CYCS, NUP62, PIP4K2B, PSMF1, ALPP, EIF3A, SIRT3, MAT2A, PTPN6, ARHGEF2, ATP6V1F, XRN2, HELLS, FSTL1, CDK5R1, KEAP1, SH3BP5, FABP1, RPL26, PITPNA, MOB1A, PYGL, RAD51C, POLR3B, EDEM1, FERMT2, EXOSC5, OXCT1, NT5E, RPS6KA1, HMG20B, MDH2, GFPT1, SYNE2, GUSB, ATP2C1, DNMT3A, TIMELESS, DLX5, RSU1, PRPF4, SKIC8, BRIP1, WIPI1, FKBP1A, SGPP1, KCNJ12, SLC25A13, RPS7, RPS17, CA1, TPX2, STAR, PRKG1, ALDH2, DNA2, IDE, FOXA1, PAK1, RPL7A, MCOLN1, TRIAP1, LAMP1, NNMT, ALDH7A1, SNRPB, CHMP6, G3BP2, IGF2BP2, PPA1, AASDHPPT, CSK, PDIA6, UBE2V2, SLC39A10, SEC62, NDC80, PLRG1, MYO18A, RASA1, RAB31, UBE2T, CTSD, EEF1G, GTF2A2, SLC13A5, RAD9A, SLC6A3, PI4KA, CCNG1, PHKG2, EXOSC4, RBX1, NOLC1, DHFR, KCNF1, EIF1AX, HADHA, GSTA4, MAN2B1, P4HB, RAD50, RRM1, FLAD1, ABCB10, EIF3D, PNKP, PRKCA, POLR2K, CRY1, EIF2B1, KDELR2, BAMBI, ATG4C, SCNN1G, CFL2, MAP2K5, FAH, MYCBP, RASSF1, CAB39, POLE2, ECH1, PARK7, RPL24, RPL36, PDHB, RPL22, RPL28, XBP1, PMVK, ARF4, SRSF7, GSK3B, COL16A1, GDF7, B3GALT6, ETFA, MNAT1, HMMR, TFAM, EXO1, AIFM1, DUSP6, RPL8, IDH3A, HIF1A, AARS1, UBE2J1, CDC42, COPS5, RPL11, RPL6, FRS2, ATG3, AK3, UBE2Q2, PAX8, PGAM1, ETNK1, CD86, PIK3C3, C1D, TSG101, RPL15, SAT1, PIK3R4, HDAC2, MPI, LDHA, PFN1, NFYB, PSMA4, IQGAP1, ABCC4, TOMM20, XRCC5, LSM5, GXYLT1, ATP6V1B2, GDF15, GPC1, ALG8, RFNG, DHX15, SOD2, RBKS, RUVBL1, CKS1B, LIPA, CEBPZ, CHAT, CHN1, GAA, COX8A, UQCRC1, GRK1, SLC6A8, NUP88, RPLP0, LIG1, ACP1, SLC30A3, RPL3, CNPY3, PAPOLA, SKIC2, STAMBP, CAMK2B, MBD4, SUCLA2, SKP1, EEF1B2, MEF2C, INPP4B, ETS1, CBR1, HNRNPF, PSMA1, PAPSS1, DPYS, NMT1, SUMO1, DLD, GNPDA1, TALDO1, LEF1, HSPG2, GLRX, CSNK1A1, GDI2, BCAS2, CPA3, DNAJA3, RANBP2, ILK, WASF3, HSPA5, ADSL, SPDEF, REG1A, RPSA, PSMD10, F13A1, KIF4A, AGL, RPL27, UBE2A, RAB11FIP2, ABCG2, IKBKE, SPTAN1, ACADVL, HADH, ONECUT1, PCK2, RACGAP1, VPS4B, CTNNB1, TTR, CNOT4, PUF60, IFI30, GMPR2, PGK1, RPS20, USP7, THRB, BECN1, BMP4, ZMYM2, DFFB, PAFAH1B3, TK1, PIGP, EIF3C, PECR, DLL4, CS, EIF2S2, C1QBP, SCP2, IRAG1, GPI, RAB4A, TNFAIP3, RAB1A, POLR2I, SNAP25, PRCP, EIF3K, ACTL6A, AVP, NPC1, STUB1, PYCR1, ABCB6, FBN1, NDRG1, GZMA, ORC6, DNMT1, PTPN1, DYNLL1, HYOU1, UBE2C, ADAM10, DMTF1, RHOV, PSMD12, EEF2, GINS1, FUT1, CD58, FABP4, GNRHR, SMNDC1, ACMSD, BUB1B, COX6B1, DAD1, DAAM1, CBR3, SERPINE1, EPHX1, ATP6V0B, SPRED2, CAPN1, TBPL1, PIK3R1, CDC26, SRP9, POLR2H, IPO5, LSM2, FLNA, AP2M1, DLGAP5, MMP3, CDK7, EIF2S1, UBE2G1, DNAJB9, LTF, RGR, PSMD3, DDX42, DDIT4, HSD17B8, LYPLA1, SDHB, GLUD1, SPR, YKT6, EIF5, DDC, RPL9, GRIK4
Column: 204_2024_3759_MOESM4_ESM.xlsx-Table_S7_Annotation_of_the_cus-Human_Orthologs_on_S150_panel-HumanIDs_S1500

Genes (392): GLUL, ASS1, C1QBP, SEMA4A, MTA1, ETFA, PIGF, SLC16A2, GM2A, PSMB10, RET, IDE, TOP2A, CS, RIPK4, SHC4, GNRHR, PLCG2, RAD21, DRC2, GRIN1, NCAPD2, B3GALT6, TCP1, EPN1, UBA3, PSMD12, PPOX, MTNR1B, TBK1, FKBP14, HSPA9, FOXO1, PIN1, GTF2E2, POLR1D, FBXO11, TF, PMP2, ENG, PRKDC, UQCRFS1, UGT2B17, SUCLA2, RPS2, CRY1, FKBP5, UBE3A, SMPD1, DHFR, CTH, COX8A, CFTR, LCAT, HCCS, ETFB, NDUFV2, PHKG2, AP2M1, POLR3B, TIMM22, RPS10, WAS, DHDDS, PMM2, PIGB, NUP85, SDHB, PSMC3, LFNG, GNE, MBTPS1, ACSL6, NUP107, HPR, PARK7, ALDH5A1, ARF1, TFAM, WARS1, RPA3, GRK1, GLDC, GUSB, PPA2, MPDZ, ATP11C, COPS5, RPL26, SRM, SLC39A5, DUSP6, CCT5, RPS6, USP7, KLF6, RPA1, SLC17A8, SLC27A4, RCN1, SLC5A7, GCLC, TOR1A, KCNK4, HSPD1, SMAD4, TMEM126A, ASPRV1, ATP6AP1, NUP133, DPYS, GCH1, CNPY3, GRPR, NR1H4, TJP2, HMMR, ALDH6A1, SGCB, RPSA, PPP2R5D, SOD2, SEC24D, PIGP, AIFM1, PTPN23, TNFAIP3, UGDH, PRDX1, COASY, SLC6A5, TPI1, GCLM, EIF2B1, CHMP2B, LYZ, HELLS, HSD17B10, CALR, RPL11, GINS1, ACE, SKIC2, CHRM3, MBOAT7, PAFAH1B1, SLC28A1, EIF4G1, DLD, PDSS2, EPAS1, ADCY1, HMOX1, DAAM2, GNS, RPS6KA3, XBP1, FANCI, CDO1, NDUFA1, MAOA, SMC1A, SLC44A4, CAT, CSNK2A1, SPRED1, KDELR2, CDC45, EPHX2, TUBG1, NDUFA13, AHCY, RAN, RALA, AGL, NOP56, NCAPG, TERT, POLR3K, NHP2, BANF1, DAG1, SPR, MYB, SLC18A2, STAMBP, EXOSC8, PSMB9, ECT2, TIMP3, PRKAR1A, GALE, UBE3B, VAPB, AKR1D1, ELANE, ALDH3A2, PRKCD, COX6B1, SLC2A10, TALDO1, XIAP, MYL9, ABCC11, PGK1, FLAD1, PCCB, PGM3, MND1, PGM1, MAL, P4HA2, SNAP29, CDA, WFS1, PNP, MAPK8, IL1RAP, NUP214, RPIA, SNAP25, RAD50, CSNK1D, ERN1, PRKCH, PMVK, TK1, ATP6V1A, TNIK, RAB27A, SRP72, SQSTM1, PLIN1, DHX30, ALDH7A1, PAPSS2, FAH, PSMB1, ALDH18A1, CRELD1, PI4KA, CDK5, DNM1, RANBP2, RELN, CYP4V2, NT5E, NUP62, PIK3C2A, CHMP4B, CDC16, FZD4, POLR1C, NUP93, GAD1, CDK1, NAA10, HDAC6, TTR, AP1B1, RNASEH1, C1D, PRPF4, GABBR2, CHEK2, RPL27, CD4, RPS25, ARHGEF1, CSK, ACTL6B, HMGCS2, CFL2, GNMT, CASK, RPL4, NR5A1, MCOLN1, PPM1D, PTPN11, HADH, P4HB, FBL, WASF1, FIG4, CDC42, NDUFB3, NGLY1, LAMP2, TRAF3, CASP14, USP1, GLB1, MIF, SSB, ADSL, UBE2T, LRPAP1, GEMIN5, PSENEN, CEL, HNRNPH2, COL9A1, HBM, PANK2, ALDH4A1, SOD3, NUP88, XPC, CYC1, STX1B, LIMS2, WIPI2, IGF2BP2, SRD5A2, MCM10, MYO18B, SFTPA2, ACHE, GLRX, RPS17, NDRG1, TGFBI, RPL35, DNAAF19, XRCC1, VDR, UQCRQ, AMACR, ALAS2, EIF5, KIF11, ASAH1, PCSK1, RAD51C, RPL15, PPP2CA, SLC25A4, ADRA2C, RGR, TXN, NNT, SMARCC2, GDI1, CYBB, STUB1, UBE2A, KIF2A, SLC37A4, PSMB8, GSTZ1, HTR1A, MTHFD1, CYB5A, KARS1, MPI, AVP, CTSK, CLTC, RPS27, NNMT, ORC6, MDH2, CYP1B1, MAN2B1, COXFA4, GPI, HMGCR, PPP1CB, PXN, DBH, RPS7, PFN1, PNKP, ZMIZ1, PCNA, PCBD1, RNASEH2A, QRICH1, CES1, NCAPH, STAR, MAPK1, HES2, PDE4D, NUP37, SULT2B1, TBP, CPOX, VPS4A, CYCS, EIF2B2
Column: 204_2024_3759_MOESM4_ESM.xlsx-Table_S7_Annotation_of_the_cus-Human_Disease_genes_OMIM_-HDiseaseID

Genes (567): RRM1, HDAC6, STK36, RPS6, MBOAT7, CDK5, EIF3K, HMG20B, KIF18A, SLC22A7, PIK3R4, UBE2J1, HADH, CTNNB1, SLC15A3, MAT2A, MND1, CD86, BLMH, RPL11, CENPK, MMP3, SLC26A3, CALR, NUP93, DECR1, LSM5, AP2M1, UQCRFS1, CAV1, TYMS, SEL1L, PAX6, RGR, GABRB3, UBE2A, RAE1, CDC26, TBP, DYNLL1, CSNK2A2, STXBP1, RPS2, VDAC1, DHFR, MDM2, ABCA6, NCBP2, DCP1B, PSMD12, ADAM10, IDH3A, RACGAP1, NUP37, SRP9, RPL7A, RPS20, RAD50, FHL2, FPGS, SNRPG, C1QBP, BANF1, NUP85, CCNH, RPL35, DDC, TRIB3, NT5E, ETNK1, ALDH2, CDC16, UBE2Q2, TFDP1, ATP6V1D, NNT, TXN, XPC, HCAR3, MCOLN1, CYBB, MYC, HERPUD1, ACADVL, IKBKG, RAD21, HMOX1, EIF4B, DCTD, PCNA, IPO5, CA1, AQP1, SLC17A6, NUP88, MED24, RGS2, GCLM, SOD1, COX8A, FURIN, ETFB, RPL29, B3GALT6, SLC2A6, SQSTM1, ISG20, SOS1, PIGB, COX6B1, PFN1, GINS1, TRAF6, PMM2, KCNK9, SNRPA, CSNK1E, DFFB, CCNE2, PGK1, FASN, PANK3, TESK1, SRSF2, CNOT4, SRM, NUP62, CD58, GLUL, POLR2E, CYP1B1, CSK, LSM1, NR5A1, ARHGEF2, GALE, ADSL, EIF1AX, PNP, PAFAH1B1, CNPY3, RPA2, ZWILCH, NUDT21, EIF3E, UBE2C, UGT2B7, POLE2, MTMR2, CDC45, PSMD3, POLR2I, SLC44A4, NOTCH2, SUMO1, NTRK1, KAT2B, TNFAIP3, MAPK9, NFYB, MYL9, AATF, PRPF4, GABRA2, RPS18, H2AZ1, LMNB1, NDUFA13, SPCS2, MBTPS1, MDH2, FABP1, EIF2B1, INHBA, LYZ, SLC6A14, SACM1L, PDIA6, UBE2G1, TLE1, AXIN1, RPL8, SSR1, ADO, CHMP4C, NOP56, NEUROD1, EEF2, UGDH, PSMD10, SLC37A4, UBA3, SNRPB, PSMD8, TNNI1, PLK1, AMACR, SPTAN1, FKBP1A, ALG8, EIF2S2, SMC3, PMVK, ASAH1, PGM1, RPS25, PAIP1, MAL, EIF3C, RPA3, HTR1B, XAF1, MYO18A, RPL26, RSU1, ADCY1, DUSP3, IQGAP1, PIGP, GTF2A2, FEN1, PSENEN, CTSD, HSPG2, ABCC4, SLC30A3, SGPP1, MEF2C, POLR1C, SHC1, CD4, PSAP, PPP2R1A, STUB1, UBE2V2, GPI, PC, GPX1, LIG1, ADCY4, NUP214, MCM10, CHEK1, RANBP2, MEFV, PSMD14, PHF5A, CRTAM, TP53, FAH, KIF4A, UBE2L6, GEMIN5, LDLR, RASA1, PSMB10, HES1, AVP, PSMD9, KEAP1, SEC23A, P4HB, XBP1, SLC6A19, F13A1, PSMA4, PAK4, SLC13A5, FGB, DNAJB9, FBN1, WIPI1, PHGDH, CYC1, PAPOLA, HERC5, RPS7, GLRX, RPL9, ECI1, MAD2L1, AARS1, PGM3, TTR, CDK19, HDAC2, ATP6V1B2, GSTZ1, ABCG2, HIF1A, EPS15, GRIN1, PSMF1, KCNF1, PPIA, LMOD1, SUCLA2, ATP6V0B, AGXT2, SI, PTGS2, SMC1A, EIF2S1, PPOX, CKS1B, H1-0, NDC80, GAD1, DOCK2, TF, HNRNPF, RALGDS, MSMO1, RPL15, BIRC5, MAP2K5, GAPDH, LAMC2, CAT, EXOSC5, ETF1, EDEM1, PDHB, PLOD3, KIF11, DNA2, RPS10, EIF3D, NUP133, ARNT, CAB39, FIG4, AMY1A, EIF5, CHMP2B, SEMA5A, PTPRC, ATP6V0E1, NHP2, NFKB2, VAMP2, ENOPH1, ZMYM2, DPYS, PYGL, SEC11A, GCLC, CDK5R1, PSMA1, RPL32, RPL17, MBD4, ETFA, LIMS3, H2BC21, RPL27, EIF3A, IGF2, RPS4Y1, RPL24, HPR, VPS4B, RPSA, PCCB, RPA1, UQCRC1, RPL22, DUSP6, COXFA4, PARP1, RHEB, UQCRQ, SLC39A10, CAMK2B, SERPINE1, VAPB, NNMT, SRSF7, CYCS, GTF2E2, CNDP2, NDUFB3, USP1, CHEK2, TRAM1, ADK, THRB, WARS1, FABP4, RFC3, PPP2CA, HMMR, RPL36, NUP107, RAN, WFS1, NRAS, TSG101, SMAD3, SLC16A7, PAK1, EEF1G, PITPNA, TCF4, CDA, GLB1, ACLY, TH, LSM2, CLTC, CDC42, VPS28, PIGF, ORC6, VBP1, SSB, PGAM1, HSPB1, NOSIP, SNAP25, IRAG1, PSMA7, SLC27A1, PIN1, CS, LDHA, PCK2, STAR, CRY1, LGMN, EIF4EBP1, ATP6V1F, FRS2, TPI1, POLR2H, GNE, DCK, POLR2K, CPO, CHAT, RPS6KA1, PTPN6, TFAM, PSMB8, SRP72, PIK3C3, RAB11FIP2, FSTL1, BTK, RPS5, CTNND1, RPL19, PSIP1, RPL6, RPL28, COX6C, SMAD4, TERT, PIK3R1, TMED2, RPS13, SKP1, LHCGR, PIK3CA, PSMD2, RAP1GAP, PPA1, TALDO1, MPI, OAZ1, ABCB6, VAV3, LPIN3, SDHB, PI4KA, POLR3B, KLF5, XRCC1, BRIP1, ENO2, DAD1, RPL3, RAB27A, AP1M2, TIMM22, NDUFV2, EXOSC8, ADH1A, LPAR2, XRCC5, PRKAR1A, GNRHR, HMGCR, RNMT, EIF4G1, CCNC, RPS27, NDUFA1, TXNDC5, CPOX, CLTB, PDE4C, AGL, TIMP2, SLC18A2, RPLP0, ELOVL2, AP3M1, GNS, SULT2A1, KCNK4, CDC20, RPL4, ELANE, HSPD1, PSMD4, FKBP14, SNRPD3, PDIA5, VEGFA, PRCP, TIMM9, ACTN2, DLL4, PHKG2, GUSB, DLD, GLUD1, SRD5A1, ABCC5, RHOA, CCT7, SPTLC2, TUBG1, DNM1, GRM4, PLCB3, SLC6A3, CSNK1A1, PRKAA1, HSPA5, CDCA8, AHCY, FZD10, RPS17, MYH11, ELAVL1, INPP4B, EEF1B2, CDK7, TAF9, PRKDC, PRKCH, ADORA2A, RAD51C, ALDH9A1, APEX1, G3BP2, RBX1, LYPLA1, LSM6, PHOSPHO1, COASY, KIF2C, ATP1B1, WNT7B, ACOX1
Column: 204_2024_3759_MOESM4_ESM.xlsx-Table_S7_Annotation_of_the_cus-Reactome_pathways-HgID_y

Genes (412): RHOA, MTNR1A, AXIN1, SUV39H1, ENOPH1, CD86, CD4, CREB1, ACTG2, PRKCH, CHEK2, SLC1A2, CASK, CDC16, TPI1, CASP9, CEL, TF, KDELR2, UBA3, UBE2G1, PTPN6, ADORA2A, FGFR2, HSPA5, LIG1, PAK1, AP3M1, IKBKG, TBP, CSNK2A2, HSD17B8, SUCLA2, PMVK, ATP1B1, TBPL1, NRAS, PFN1, PAPSS1, RPL27, IDE, GPI, RPL32, ARPC3, PAK4, ENO2, FRS2, UQCRFS1, PARP2, MYC, PIK3CA, FLAD1, RPL29, CSNK1E, TALDO1, PNP, SSB, NEUROD1, LSM2, CTTN, CNOT4, DLD, ATP6V0B, WARS1, GAD1, TAF7, WAS, CDC20, GNE, SPTLC1, CAT, SRM, SNRPB, PHF5A, MTHFD1, RSL24D1, PIGB, TH, GNRHR, GCLC, CYCS, CHMP6, PLA2G15, ALPP, POLR2E, KAT2B, CDK5, APEX1, PYGL, HSPG2, RPS7, POLR1C, ARNT, CFL2, LDHA, MAP3K4, UQCRC1, SOD2, LEF1, DYNLL1, MPI, COX6C, POLR2I, RFNG, H2AC18, PMM2, GFUS, ADO, MRPL13, PPOX, NT5E, MCOLN1, COXFA4, PRKCD, GRM4, ALDH3A2, PGM1, PIK3R1, LYPLA1, MEF2C, F13A1, PIGP, GSK3B, DAG1, ALDH7A1, CYC1, UBE2Q2, SGCB, ABCC4, POLR2K, RPA3, WNT7B, PAX6, EPHB2, RPL36, SLC27A1, CTNNB1, NNMT, STX4, DCK, CDK5R1, DPYS, LDLR, MEFV, VPS28, CLTC, SOD1, NDUFB3, RBX1, LSM5, CBR1, TRAF6, COX6B1, AMACR, CYP1B1, CDC42, RPS2, POLR3B, OXA1L, DOCK2, MAP4K4, MYL1, PSMA7, LGMN, ADK, PCK2, PHOSPHO1, SPR, HPR, DFFA, RPS17, ASAH1, RPS10, CHRNA4, ETNK1, GABRA2, PIN1, SLC2A2, USP1, SKP1, NUP214, RET, FPGS, ALG8, LAMP1, BIRC5, HDAC2, PIK3C3, ACTN2, SLC6A3, SLC18A2, ARHGEF2, LSM6, POLE2, PYCR1, IRAG1, CTNND1, HADH, RPL7A, PRKAR1A, GTF2A2, VAMP2, NDUFA1, ACLY, ELOVL2, GRIN1, PDHB, CPO, GUSB, PI4KA, CES2, SNRPD3, PSMF1, PSMB8, AURKA, UQCRQ, BMP6, ELANE, MDM2, CA1, PRPF4, RAB31, CD36, UBE2J1, PRKAA1, SHC1, MAP2K5, AMHR2, RHEB, EIF4EBP1, WASF3, AMY2B, RPS25, CAPN1, HIF1A, AASDHPPT, PSMD3, INHBA, AQP1, ATG4C, ITK, DLAT, CDK7, ABCB6, GSTA4, RPL19, CCNH, LIPA, PCCB, NR1H3, RPA2, NUDT9, TYMS, GNS, H2BC21, GRK1, VWF, IARS1, PECR, AGL, ALDH2, HSD17B10, NCK1, RAD51C, ACADVL, AARS1, MAT2A, COX8A, HMGCR, NTRK1, SMC3, RPL24, JUN, RPL15, PSMB3, LSM1, UBB, GAPDH, PPIE, CSK, NOTCH2, LHCGR, FAH, CCNG1, L1CAM, SDHB, PPM1B, DNM1, THRB, SRP72, UBE2L6, SNRPA, SKIC2, RHO, LAMC2, PLCB3, KEAP1, RAD50, PSMD14, DDX42, PSMA1, CAMK2B, PPM1D, CPOX, ATP6V1F, FUT4, SOS1, IDH3A, PAX8, CDA, FABP4, FLNA, CYP11B1, CDC26, MPDZ, BCAS2, PXN, RPL3, RNASEH2A, VAV3, ADCY4, POLE3, CTSS, PPP2CA, CKS1B, RPA1, CYBB, EPHX2, ACOX1, CAB39, HADHA, PSMD8, CHMP4A, SMAD4, RBKS, DERA, ETS1, AQP3, NDUFV2, KARS1, PGAM1, PTPRF, PPP2R1A, VEGFA, PHKG2, RPS6, PGM3, STK36, CS, AGXT2, POLR2H, ATP6V1B2, GLB1, ADSL, CALR, CDC25B, SESN1, CD58, DHCR7, CDC45, SRSF2, IGF1, PCNA, TXN, VDAC1, EXOSC8, MAPK9, RPS6KA1, GLUD1, ADCY1, CAV1, TNFAIP3, PC, HTR1B, XRN2, FEN1, PTGS2, GALE, DDC, UBE3C, CCNE2, MDH2, FZD10, THBS1, UBE2C, BMP4, SEC62, MIF, ORC6, PSENEN, PAFAH1B1, PHGDH, CCNB1, MAD2L1, SMC1A, RALGDS, RPL4, RPS5, CCNA1, COL1A2, MAL, GSTZ1, ADAM10, ALDH9A1, EIF4B, B3GALT6, RRM1, PLK1, RPL9, PDCD6IP, TP53, SNAP25
Column: 204_2024_3759_MOESM4_ESM.xlsx-Table_S7_Annotation_of_the_cus-Kegg_pathways-HgID

Paper: PMC11272716
